Paper: PMC5082643
Gene lists read by software from the paper's tables and supplementary files (Rummagene). Names were converted to human gene symbols, whatever the organism studied; row order is not kept.

Column: mv-v22-1267.nxml--Sulfotransferase
Genes (5): CHST6 CHST2 CHST3 CHST4 CHST5
